Gene lists read by software from the paper's tables and supplementary files (Rummagene). Names were converted to human gene symbols, whatever the organism studied; row order is not kept.

Genes (222): ABHD4, ACIN1, ADNP, AJUBA, ANGPT4, ANKHD1, AP1G2, APBB3, ARAP3, ARHGAP26, ASXL1, ATP9A, AUH, BCAS1, BCAS4, BCL2L1, C14orf119, C14orf93, C20orf202, C20orf96, C5orf46, CARMIL3, CCM2L, CD14, CDH24, CEBPE, CHD8, CHMP4A, CMTM5, COX4I2, CPNE6, DAD1, DCAF11, DEFB116, DEFB123, DEFB124, DEFB125, DEFB127, DEFB128, DEFB129, DELE1, DHRS1, DHRS4, DIRAS2, DND1, DPM1, DPYSL3, DUSP15, EFS, EIF4EBP3, EMC9, FAM110A, FAT1, FBXO38, FCHSD1, FGF1, FITM1, FOXS1, GADD45G, GMPR2, GNPDA1, GPR151, GRXCR2, HARS1, HARS2, HBEGF, HCK, HDAC3, HM13, HNRNPC, HOMEZ, HTR4, ID1, IK, IL25, IPO4, IRF9, JAKMIP2, JPH4, KCNG1, KIF3B, LARS1, LRP10, METTL3, MMP14, MOCS3, MRPL52, MTNR1A, MYH7, MYLK2, NDFIP1, NEDD8, NFATC2, NFIL3, NR3C1, NRL, NRSN2, NSFL1C, OR10G2, OR10G3, OR4E1, OR4E2, OR5AU1, OR6J1, OXA1L, PABPN1, PARD6B, PCDH1, PCDH12, PCDHA1, PCDHA11, PCDHA13, PCDHA4, PCDHAC2, PCDHB1, PCDHB15, PCDHB2, PCDHB6, PCDHB7, PCDHGA10, PCDHGA2, PCDHGA3, PCDHGA7, PCDHGA8, PCDHGA9, PCDHGB1, PCDHGB4, PCDHGB5, PCDHGB6, PCDHGB7, PCDHGC4, PCDHGC5, PCK2, PDRG1, PDYN, PFDN1, PLAC8L1, PLAGL2, POFUT1, POU4F3, PPP1R3E, PPP2R2B, PRELID2, PRMT5, PSMB11, PSME1, PSMF1, PTPN1, RAB2B, RABGGTA, RAD21L1, RBCK1, RBM23, REC8, RELL2, REM1, REM2, RIPOR3, RNF14, RNF212B, ROR2, RPGRIP1, RSPO4, SALL2, SALL4, SCGB3A2, SCRT2, SDCBP2, SEMA4D, SH3RF2, SIRPB2, SLC22A17, SLC25A2, SLC35A4, SLC4A9, SLC52A3, SLC7A7, SLC7A8, SNPH, SOX12, SPINK1, SPINK14, SPINK5, SPINK6, SPINK7, SPINK9, SPRY4, SPTLC1, SRA1, SRXN1, STK32A, STK35, SUPT16H, SYK, TAF7, TBC1D20, TCERG1, TCF15, TGM1, TGM3, TGM6, THTPA, TINF2, TM9SF4, TMC2, TMCO6, TMEM74B, TOX4, TPX2, TRIB3, TRIML1, TRIML2, TSSK4, TTLL9, WDR55, XKR7, ZCCHC3, ZFHX2, ZFP42, ZFP64, ZMAT2, ZNF217
Column: 12864_2020_6994_MOESM1_ESM.docx-0-Gene_name
Caption: Nine antibody assays were conducted on blood samples collected on **1**  Additional file 1: Figure S1. Distribution of sample/positive ratios (S/P) for IgG and IgM natural antibodies and for total IgG in blood of young healthy piglets. Figure S2. The LD-decay in a r2 vs distance plot for chromosome 7. Table S1. The list of genes located in or around the significant genomic region windows associated with loge-transformed sample/positive ratios for IgG natural antibodies. Table S2. The list of potential genes around the significant genomic region windows associated with IgM NAb levels

Genes (213): ACSS3, ADORA2A, ADORA2B, ADPRS, AGO3, AIRIM, AKAP10, AKIRIN1, ALDH3A1, ALDH3A2, ALKBH5, APOB, ATPAF2, B9D1, BCO1, BCR, C16orf46, C1orf122, C5orf46, C5orf52, CABIN1, CASTOR1, CCDC157, CCDC59, CDCA8, CDH12, CDH18, CDRT4, CDYL2, CENPN, CHCHD10, CLNK, CMIP, COL8A2, COPS3, COX10, CSF3R, DDT, DERL3, DNALI1, DPYSL3, DRC3, DRD5, DRG1, DRG2, DYNLRB2, EIF4ENIF1, EPHA10, EPN2, EVA1B, FBXO38, FHL3, FLII, GAL3ST1, GAN, GDF7, GGT5, GID4, GJA9, GNAZ, GNL2, GPR151, GRIK3, GRXCR2, GSTT4, GUCD1, HORMAD2, HS1BP3, HS3ST1, HS3ST3B1, HSD17B2, HTR4, INPP5B, INPP5J, JAKMIP2, KCNS3, LAPTM4A, LARS1, LDAH, LIF, LIMK2, LIN7A, LLGL1, LRRC75A, LRRC75B, LSM10, LYAR, MAF, MANEAL, MAP7D1, MAPK7, MATN3, MEAF6, MED9, METTL25, MFAP4, MIEF2, MIF, MMP11, MORC2, MRPS15, MTF1, MTFP1, MTMR3, MYF5, MYF6, MYO15A, NCOR1, NDUFS5, NSG1, NT5M, OSBP2, OSCP1, OSM, OSR1, OTOP1, PATZ1, PEMT, PES1, PIGL, PIK3IP1, PISD, PLA2G3, PLAC8L1, PLCG2, PMP22, POU3F1, POU4F3, PPFIA2, PPP2R2B, PRAME, PRELID2, PRR14L, PTPRQ, PUM2, RAB28, RAB36, RAI1, RASD1, RDH14, RHBDL2, RNF112, RNF185, RNF215, RRAGC, RSPH14, RSPO1, SACK1G, SCGB3A2, SDC1, SDR42E1, SEC14L3, SEC14L4, SELENOM, SF3A1, SF3A3, SH3RF2, SHMT1, SLC2A9, SLC35E4, SLC47A1, SLC47A2, SLC5A1, SLC5A10, SLC5A4, SMARCB1, SMCR8, SMTN, SNIP1, SNRPD3, SPECC1, SPINK1, SPINK14, SPINK5, SPINK6, SPINK7, SPINK9, SREBF1, STK32A, STK40, STX18, SUSD2, TBC1D10A, TCERG1, TCN2, TDRD15, TEKT2, TEKT3, THRAP3, TMEM128, TMTC2, TOM1L2, TOP3A, TRAPPC3, TRPV2, TTC19, UBB, ULK2, UPB1, UTP11, VPREB1, WDR1, WDR35, YRDC, YWHAH, ZBTB49, ZC3H12A, ZNF280B, ZNF287, ZNF518B, ZNF624, ZNF70, ZSWIM7
Column: 12864_2020_6994_MOESM1_ESM.docx-1-Gene_name

Paper: PMC7510148
